Paper: PMC3428857
Source: Rummagene, which extracts columns of genes from supplementary tables. Genes are given as human symbols even where the study used another organism, and not in the table's order.

Column: path0227-0446-sd4.xls-total_hits_across_samples-Unnamed_1
Caption: Breakpoints in known genes
Genes (361): ABCA13 ABCC1 ABHD2 ABL1 ACSL5 ACTN1 ACTR3 ADCY2 ADK AFF2 AFTPH AGBL3 AGBL4 AGGF1 AGMO AGO3 AHCYL2 AK2 AKR1A1 ALK AMBRA1 ANKS1B AP1M1 ARHGAP6 ARID1A ARID4B ARK2C ART3 ATL2 ATP5F1B ATP9B BABAM2 BCAS4 BCHE BICD1 BICRAL BIN2 BLM BTBD9 BUD23 C1orf54 C3orf70 C8orf34 CACNA1A CADM1 CADM2 CAMK1D CAPN13 CARMIL1 CASC3 CCDC158 CCDC51 CCDC89 CCNE1 CCNE2 CCNG2 CCNY CD72 CDC37 CDH20 CDK12 CDK14 CEP128 CEP89 CERS6 CFAP300 CHD8 CHSY1 CLASP1 CLNK CLOCK CLSTN2 CMSS1 CNTNAP2 COL16A1 COL25A1 COLQ COPA CORO2B CPM CPNE5 CPSF1 CREBBP CREM CRTC3 CSMD3 CSTPP1 CTNND2 CYP17A1 CYP2C18 CYP39A1 DAB2IP DAGLB DCP2 DDHD1 DDX5 DGKB DIP2B DKC1 DLG2 DNAI7 DNAJC24 DNAJC7 DPP6 DSCC1 DSTYK DTNB E2F6 EDN2 EEFSEC EIF2AK1 EIF4B ELP4 EML4 EPHA3 EPHA6 ERBB4 FAF1 FANCC FBXL19 FBXL20 FBXW11 FCRL6 FHIT FRMD4A FYB2 GAB4 GANC GATAD2A GBE1 GDI2 GLI2 GLIPR2 GLIS3 GMEB1 GNAQ GOLPH3 GOLT1A GPHN GRHL1 GRHL2 GRHL3 GRID2 GRIP1 GRM7 GSE1 HCRTR1 HDAC4 HDAC9 HERC1 HGS HNRNPA2B1 HPS1 HPSE2 HSD17B13 HSPA12A IL12RB2 IL1RN IRAG1 ITGA3 KANSL1L KAZN KBTBD12 KBTBD8 KCNH8 KCNMA1 KCNMB4 KCNQ1 KCNQ4 KIAA1549L KIF21A KLHL12 KRT15 L3MBTL2 LCLAT1 LGR6 LMBR1 LMO3 LPAR1 LPP LRCH1 LRIG1 LRMDA LRP1B LRRC1 LTBP2 LYRM4 MAGI1 MAP2K4 MAP3K1 MARCHF4 MB21D2 MBTD1 MDM2 MEI1 MET MIER3 MMP19 MOB3B MROH2B MRPL24 MRPL43 MTG2 MTRF1 MYL6 MYO1D MYO9A MYO9B MYOF NDUFAF2 NEDD4L NEK9 NELL1 NFASC NFATC3 NFIB NFYC NKAIN1 NKAIN3 NLGN1 NPHS1 NRG3 NRXN1 NT5DC1 NUP107 NUP205 OLA1 OPN5 PALS2 PAX5 PBX1 PDIA5 PDZD2 PDZRN4 PEPD PHACTR1 PHACTR4 PHF21B PLCG1 PLD1 PLEKHA7 PLXNA2 PMS2 POLR3H POMT1 PPP2R2B PPP3CA PRELID2 PRKCA PSEN1 PTGIS RAD23B RAD51B RBMS2 RCAN2 RELB RELN REPS2 RGS3 RHOT1 RIPOR2 RPA1 RPL37A RPS6KC1 RPTOR RTTN RUFY1 S100A12 SATB2 SCAMP1 SCAPER SEC14L4 SEMA4B SENP5 SGCZ SH3GLB1 SH3PXD2A SHLD1 SIRPA SLC13A3 SLC16A5 SLC35D1 SLC44A5 SLC45A1 SLC4A3 SLC9A9 SLIT1 SLIT3 SMARCA4 SMC5 SMG5 SND1 SNTG1 SNX30 SORCS3 SOX5 SPDL1 SS18L1 ST6GALNAC3 ST7 STK10 STK32B STK39 STX10 STX17 SV2B SYNE2 SYNE4 TBC1D22B TCEANC2 TFB1M THAP1 THEM4 THSD4 TLE1 TLE4 TMEM117 TMEM132D TMEM147 TMEM222 TMEM87B TMEM8B TMPRSS3 TNIK TNPO2 TNRC6B TOMM40 TOP6BL TRAPPC9 TRMU TRPV2 TSBP1 TSHZ3 TTYH2 TUBGCP3 TUFT1 UBE2Q1 UBR5 UPF1 UQCRC2 VASP VCAN VIT VPS13B VPS8 VWA8 WBP1L WNT6 XRCC4 XYLT2 YPEL2 ZDHHC21 ZEB1 ZFC3H1 ZFPM2 ZFYVE28 ZFYVE9 ZIC4 ZNF420 ZNF513 ZSWIM4

Column: path0227-0446-sd4.xls-Genes_per_sample-Gene
Caption: Breakpoints in known genes
Genes (350): ABCA13 ABCC1 ABHD2 ABL1 ACSL5 ACTN1 ACTR3 ADCY2 ADK AFF2 AFTPH AGBL1 AGBL3 AGBL4 AGGF1 AGO3 AK2 AKR1A1 ALK ALKBH6 ANKS1B AP1M1 ARHGAP6 ARID1A ARID4B ARK2C ART3 ATL2 ATP5F1B ATP9B BABAM2 BCAS4 BCHE BICD1 BICRAL BIN2 BLM BTBD9 BUD23 C1orf54 C8orf34 CACNA1A CADM1 CADM2 CAMK1D CAPN13 CARMIL1 CASC3 CCDC51 CCDC89 CCNE1 CCNE2 CCNG2 CCNY CD72 CDC37 CDH20 CDK12 CDK14 CEP128 CEP89 CERS6 CFAP300 CHD8 CHSY1 CLASP1 CLOCK CLSTN2 CMSS1 CNTNAP2 COL16A1 COL25A1 COLQ COPA CORO2B CPM CPNE5 CPSF1 CREBBP CREM CRTC3 CSMD3 CSTPP1 CTNND2 CYP17A1 CYP2C18 CYP39A1 DAB2IP DAGLB DCP2 DDHD1 DDX5 DDX52 DGKB DIP2B DKC1 DLG2 DNAH14 DNAI7 DNAJC24 DNAJC7 DPP6 DSTYK DTNB E2F6 EDN2 EEFSEC EIF2AK1 EIF4B ELP4 EML4 EPHA3 EPHA6 ERBB4 FAF1 FANCC FBXL19 FBXL20 FBXW11 FCRL6 FHIT FRMD4A FYB2 GAB4 GANC GATAD2A GBE1 GDI2 GLI2 GLIPR2 GLIS3 GMEB1 GNAQ GOLPH3 GOLT1A GPHN GRHL1 GRHL2 GRHL3 GRID2 GRIP1 GRM7 GSE1 HCRTR1 HDAC4 HDAC9 HERC1 HGS HNRNPA2B1 HPS1 HPSE2 HSD17B13 HSPA12A IL12RB2 IL1RN IRAG1 ITGA3 KBTBD12 KBTBD8 KCNH8 KCNMA1 KCNMB4 KCNQ1 KCNQ4 KIAA1549L KIF21A KLHL12 KRT15 L3MBTL2 LCLAT1 LGR6 LMBR1 LMO3 LPP LRCH1 LRIG1 LRMDA LRP1B LRRC1 LTBP2 LYRM4 MAGI1 MAP2K4 MAP3K1 MB21D2 MBTD1 MDM2 MET MIER3 MMP19 MOB3B MRPL24 MRPL43 MRPS6 MTG2 MTRF1 MYL6 MYO1D MYO9A MYO9B MYOF NDUFA11 NDUFAF2 NEDD4L NEK9 NELL1 NFASC NFATC3 NFIB NFYC NKAIN1 NKAIN3 NLGN1 NRG3 NRXN1 NT5DC1 NUP107 NUP205 OLA1 OPN5 PAX5 PBX1 PDIA5 PDZD2 PDZRN4 PEPD PHACTR1 PHACTR4 PHF21B PLCG1 PLD1 PLEKHA7 PLXNA2 PMS2 POLR3H POMT1 PPP2R2B PPP3CA PRELID2 PRKCA PRODH2 PSEN1 PTGIS RAD23B RAD51B RASSF5 RBMS2 RCAN2 RELB RELN REPS2 RGS3 RHOT1 RIPOR2 RPA1 RPL37A RPS6KC1 RTTN RUFY1 S100A12 SATB2 SCAMP1 SCAPER SEC14L4 SEMA4B SENP5 SGCZ SH3GLB1 SH3PXD2A SHLD1 SIRPA SLC13A3 SLC16A5 SLC35D1 SLC44A5 SLC45A1 SLC4A3 SLC9A9 SLIT1 SLIT3 SMARCA4 SMC5 SMG5 SND1 SNTG1 SNX30 SORCS3 SOX5 SPDL1 SS18L1 ST6GALNAC3 ST7 STK10 STK32B STK39 STX10 STX17 SV2B SYNE2 TBC1D22B TCEANC2 TFB1M THAP1 THEM4 THSD4 TLE1 TLE4 TMEM117 TMEM132D TMEM147 TMEM222 TMEM87B TMEM8B TMPRSS3 TNIK TNPO2 TNRC6B TOMM40 TOP6BL TRMU TRPV2 TSBP1 TSHZ3 TTYH2 TUBGCP3 TUFT1 UBE2Q1 UBR5 UPF1 UQCRC2 VASP VCAN VIT VPS13B VPS8 WBP1L WNT6 XRCC4 XYLT2 YPEL2 ZDHHC21 ZEB1 ZFC3H1 ZFPM2 ZFYVE28 ZFYVE9 ZIC4 ZNF420 ZNF513 ZSWIM4

Column: path0227-0446.pdf-2-Unnamed_1; path0227-0446.nxml--5_Gene
Caption: single instances of in-frame fusion genes and five in-frame internally rearranged genes were identified (**Table 2**)  In-frame gene fusions and internal gene rearrangementsSLC16A5*CREMMARCH4SH3PXD2ADNAJC24SCAMP1STX17SIRPACRTC3
Genes (13): AGGF1 ATP9B CCNY CLSTN2 KANSL1L KIAA1549L MAP3K1 MRPL43 NDUFA11 PHACTR1 SGCZ SV2B THSD4

Column: path0227-0446.pdf-2-Unnamed_2; path0227-0446.nxml--3_Gene
Genes (8): CREM CRTC3 DNAJC24 MARCHF4 SCAMP1 SH3PXD2A SIRPA STX17
